Source: Rummagene, which extracts columns of genes from supplementary tables. Genes are given as human symbols even where the study used another organism, and not in the table's order.

Genes (479): AAR2, ABHD4, ABRACL, ACVR1, ACYP1, ACYP2, ADIPOQ, ADISSP, AGFG1, AK2, ALDOB, ALX1, ANAPC13, ANKRD2, ANKRD22, ANKRD39, ANP32B, ANP32E, AP3M1, AP4S1, APOD, AQP4, AQP9, AREG, ARFIP1, ARFIP2, ARHGDIB, ARL14EPL, ARL5A, ARL6IP1, ARL6IP5, ASF1A, ASZ1, ATP5F1E, ATP5MG, ATP5PF, ATP6V0B, ATP6V1F, ATP6V1G1, ATP6V1G2, ATPAF1, BCAS2, BCL2L11, BLOC1S6, BNIP1, BNIP2, BOLA3, BOLL, BRINP1, BTC, BTG4, C11orf52, C1QC, C21orf91, C2orf76, C5orf63, CA10, CAB39, CABP1, CACNG1, CACNG3, CADM3, CARTPT, CATSPERH, CBFB, CBLN1, CCDC50, CCL5, CD40LG, CDC42SE1, CDCA7, CDK5R1, CDK6, CDKN2C, CENPA, CENPS, CENPS-CORT, CEPT1, CFAP141, CFAP20, CFAP77, CGA, CHCHD7, CHMP2A, CIMIP1, CKS2, CLDN11, CMC2, CMTM3, CMTM7, CMTM8, CNIH1, CNOT11, CNOT7, CNPY4, CNRIP1, COLEC10, COQ10A, CORO1C, COX7A2L, COXFA4, CPLX3, CPLX4, CREB1, CREBL2, CRIPT, CSDC2, CSF2, CSGALNACT2, CSTF2, CTHRC1, CTXN3, CXADR, CXCL10, CXCL12, CYB561D1, CYB5A, CYB5B, CYGB, DAD1, DBI, DCTD, DCTN3, DCTN5, DDIT3, DEDD, DKK2, DLL4, DNAAF19, DNAJB13, DNAJB2, DNAJC8, DNAL4, DPCD, DPT, DRAM2, DSTN, EDN1, EFNA1, EIF3E, EIF4E2, EIF4E3, EIF4EBP2, EIF4EBP3, EIF5, EIF5A2, ELL3, ELOVL4, EMG1, EMP1, EMP2, EMP3, ENKUR, ENSA, EPDR1, EPHA4, EREG, ERLN, ETS1, F11R, F9, FAM162A, FAM204A, FAM241B, FAM3D, FAU, FBXL3, FGF9, FKBP1A, FKBP1B, FLOT2, FUNDC1, FYN, G6PC3, GDE1, GFRA1, GINS3, GLDN, GLO1, GLT8D1, GMPR2, GNRH1, GOLGA7, GPANK1, GPHB5, GPR141, GPR85, GRHPR, GSKIP, GYG1, HAPLN1, HCRTR1, HDAC1, HHEX, HINT2, HMBS, HMGN2, HNRNPA2B1, HOATZ, HOXC6, IGF1, IL10, IL17B, IL7, IMP4, ING2, INIP, IRF6, ISCA2, JCHAIN, JDP2, KCNIP1, KCNJ10, KCNJ2, KCNMB1, KCNMB2, KLF5, KLHL23, KRT84, LAMTOR5, LEPROTL1, LGALSL, LMO2, LMO4, LPAR1, LPAR3, LRRC3B, LRRC57, LRRTM2, LSM12, LSMEM1, LURAP1, LYPD6, LYSMD2, MAPK10, MAPK14, MB21D2, MC4R, MCFD2, MDFIC, MED6, MED8, MEF2C, METTL23, MGP, MICOS10, MIX23, MMADHC, MMP13, MORN4, MPZL2, MRPL14, MRPL27, MRPL33, MRPL50, MRPS11, MRPS14, MRPS7, MTCP1, MTHFD2, MXI1, MYL1, NAGK, NANS, NDFIP1, NDUFB4, NDUFC1, NEURL2, NFYC, NKX3-1, NMU, NPC2, NPPA, NPTN, NPY1R, NRBP1, NRSN1, NSFL1C, NSG2, NTF3, NTS, NUDT2, NUDT3, NXPH2, OLIG3, OPALIN, OPRM1, ORMDL3, OSBPL6, OSR1, OSTC, OSTM1, OSTN, PAIP2B, PBX3, PDE1B, PDK1, PDZD11, PEBP1, PEX11B, PFDN2, PIGH, PKIB, PKIG, PLA2G12B, PLCXD3, PLEKHA3, PLP1, PNO1, POLE3, POLR2K, POLR3F, POLR3G, PPIC, PPIL1, PPP1CB, PPP1R11, PPP1R14D, PPP1R1C, PPP1R3C, PPTC7, PQBP1, PRKAB2, PRMT5, PRXL2A, PSENEN, PSMA3, PSMB2, PSMB4, PSMB5, PSMC2, PSMC6, PSMD6, PTN, PTRHD1, RAB15, RAB27B, RAB30, RAB38, RAB3IP, RAB6B, RAB9B, RALA, RANBP1, RAP1A, RASGEF1B, RASL11B, RBKS, RBM18, RELL2, RERG, RGS7BP, RHOJ, RHOV, RIT1, RNF114, RNF181, RPE, RPS18, RPS19BP1, RRAS2, RS1, S100A1, S100A5, SCG3, SCRG1, SDHAF2, SDHD, SDR9C7, SEC11A, SEC11C, SERPINB5, SERPINI1, SFRP4, SHISA5, SKAP2, SLA, SLC16A9, SLC31A1, SLC31A2, SLC39A1, SLC50A1, SLN, SMAD2, SMAD5, SMDT1, SMIM11, SMU1, SNAP23, SNCG, SNRNP25, SNRPB2, SNRPE, SNX10, SNX30, SPATA24, SPOPL, SPRYD7, SRF, SRSF7, SSR3, SST, ST3GAL6, STARD10, STC1, STMN4, STPG1, SYNDIG1L, SYNGR2, SYNJ2BP, SYPL2, TBCA, TBCEL, TCTA, TEX261, TGFA, TGFB2, TIMM10B, TIMM8B, TIMM9, TLCD3A, TM4SF1, TM4SF20, TM4SF4, TMBIM6, TMEM100, TMEM101, TMEM106B, TMEM11, TMEM128, TMEM150A, TMEM167A, TMEM174, TMEM242, TMEM263, TMEM38B, TMEM59, TMEM98, TMEM9B, TMOD4, TMX1, TOMM40L, TOX, TPD52L1, TPPP, TRA2B, TRAPPC3, TRHR, TRIQK, TSC22D3, TSHB, TSN, TSPAN13, TSPAN2, TSPAN7, TSPAN8, TSPAN9, TTPA, TXN, UBE2E1, UBL3, UBLCP1, UBXN10, UXT, VAMP1, VAMP3, VAPA, VASH1, VPS29, VTI1B, WDR45B, WNT2B, XKRX, YIPF6, YWHAE, ZBTB20, ZBTB44, ZDHHC16, ZRANB2
Column: 41586_2020_2486_MOESM4_ESM.xlsx-Table_S6-488_Genes_1st_2nd_codons
Caption: gene annotations. We extracted a comprehensive dataset of 12,931 orthologous protein-coding genes using TOGA (21,4**6**)  This file contains Supplementary Tables 6-10,12-13,16,18,35-36,38,40-46. The title and caption of each Supplementary Table can be found in the Supplementary Information file

Genes (1080): ABCC1, ABCG1, ABHD12B, ABI3, ABLIM3, ABR, ABT1, ACAD10, ACAD8, ACAD9, ACOT8, ACTN2, ACTN4, ACTR1A, ADAM22, ADNP, AFG3L2, AGPAT3, AHCY, AK4, AKAP13, AKT3, ALAD, ALDH5A1, ANK1, ANK3, ANKFY1, ANKRD13A, ANKRD44, ANKRD55, ANO3, ANO4, AP3B1, AP3M1, APBB2, APC2, APH1B, APLP2, ARAP1, ARAP3, AREL1, ARFRP1, ARHGAP15, ARID3B, ARID5B, ARL5C, ARL8A, ARMC6, ARPC4-TTLL3, ARRB1, ASCC2, ASF1A, ASTE1, ASXL1, ATCAY, ATF2, ATF7IP, ATG14, ATG4A, ATG4D, ATG7, ATP1B2, ATP2A2, ATP2B1, ATP2B4, ATP2C1, ATP7A, ATP8B2, ATXN1, ATXN10, ATXN2, ATXN7L2, ATXN7L3, AXDND1, AZGP1, B3GAT1, BANP, BBS4, BBX, BCAR3, BCAT2, BCKDHA, BCL2L1, BCL2L11, BIN3, BNC2, BNIP1, BOLL, BRCC3, BRF2, BRSK2, BTBD10, BTBD3, BUD31, C1orf167, C2CD2, C3orf38, CA10, CA4, CA8, CACNA1E, CACNA2D1, CACNB1, CACNB2, CADM3, CALHM3, CALN1, CAMK2B, CAMLG, CAPN12, CAPN9, CAPSL, CBLN3, CBX6, CBY1, CC2D2A, CCDC120, CCDC149, CCDC24, CCDC3, CCDC42, CCDC62, CCDC85C, CCDC88C, CCNI2, CCSER2, CCT8, CD163, CD1D, CD38, CD46, CD47, CD68, CD84, CDC14B, CDK13, CDK20, CDK3, CDK9, CDKL4, CDO1, CDS2, CDYL2, CELF2, CELSR2, CEP112, CEP41, CEP57L1, CERS5, CFLAR, CHCHD2, CHIC2, CHMP7, CHRNB3, CHST11, CIMAP3, CINP, CIT, CLSTN3, CLTC, CNKSR2, CNNM1, CNOT1, CNOT3, CNOT6L, CNTN5, CNTN6, CNTROB, COBLL1, COG6, COL27A1, COPS7B, COPZ1, COQ7, CORO2B, COX5A, CPEB2, CPNE4, CPNE9, CPSF1, CPSF4, CPSF6, CRACDL, CREBBP, CREM, CRTC1, CRTC3, CRY2, CSF2RB, CSNK1G1, CTHRC1, CTIF, CTNNA3, CUEDC2, CUL1, CUX2, CXXC5, CYB5D2, CYGB, CYP17A1, CYP1A1, DAB1, DAB2IP, DAGLA, DAPK3, DCAF4, DCLK1, DCP1A, DCPS, DDX10, DENND6A, DESI1, DGCR2, DHRS7B, DIXDC1, DKK3, DLG3, DLG5, DLGAP2, DLGAP4, DLL4, DMRT1, DNAH11, DNAJC17, DNAJC18, DNAJC27, DNM1, DNM3, DOCK9, DPF1, DPF2, DPF3, DPM1, DPP4, DPYSL2, DRAP1, DRC11, DRP2, DSCAML1, DTYMK, DUS2, DYNC1LI2, DYNC2I1, DZANK1, EBAG9, EBF1, EDA, EDC3, EEFSEC, EFCAB11, EFEMP1, EFR3A, EGR3, EHD2, ELMO1, ELMO2, EME1, EMID1, EML2, EML6, ENDOV, ENOX1, EPB41L4B, EPHX4, EPN2, ERC1, ERCC1, ERCC6, ERCC8, ERICH2, ERLIN1, ERP44, ESRRB, ETV3, ETV7, EVI5L, EXOC2, EXOC6B, EXOC7, FAIM2, FAM162A, FAM168A, FAM227A, FAM76A, FAM8A1, FAR1, FAXDC2, FBP2, FBXL20, FBXL5, FBXO28, FBXO38, FBXO41, FBXO47, FCHSD1, FCHSD2, FEM1C, FGF12, FGGY, FHAD1, FHDC1, FHL3, FILIP1L, FKBP15, FKBP3, FKBP5, FLNB, FLOT2, FLYWCH1, FMNL2, FMO5, FN3KRP, FNBP1L, FNDC5, FNDC8, FOXN3, FRMD4A, FRMD8, FRY, FSIP1, FSTL3, FSTL4, FUNDC2, FYTTD1, FZR1, GABPB2, GABRA2, GABRG1, GADL1, GALNT11, GALNT13, GALNT7, GATC, GBA1, GDE1, GINS1, GIPR, GIT2, GK, GLE1, GLMN, GLS, GMDS, GNPDA1, GNPDA2, GOLM2, GORASP1, GPD1L, GPR156, GPRC5B, GPRC5C, GRB14, GRIA1, GRIN2A, GRM7, GRTP1, GSG1L, GTF3C2, HAPLN1, HAVCR2, HDAC5, HDIP1, HDX, HECTD1, HERC4, HHAT, HIBCH, HIF3A, HIPK1, HIPK2, HMBOX1, HMGA1, HMGN2, HMOX2, HNRNPC, HNRNPR, HOXD8, HPCAL4, HS6ST1, HSD17B10, HSD17B11, HSPA14, HTR6, HTR7, HYI, HYOU1, IBTK, IDH3G, IFFO2, IFNLR1, IFT140, IFT25, IFT27, IGDCC4, IGLON5, IL17D, IL17RE, IL4R, IL6R, IMPACT, INO80E, INPP4A, INSR, INTS12, INTS6, IQCK, IQSEC3, IRGQ, ISCA1, ISM1, JAK3, KAT7, KAZALD1, KBTBD12, KCNC1, KCNIP4, KCNMA1, KCNQ1, KCNQ3, KDM3A, KDM4C, KDM6A, KHK, KHNYN, KIAA1191, KIAA1328, KIDINS220, KIF1A, KIF24, KIF4A, KIFAP3, KIRREL3, KITLG, KLF8, KLHL20, KLHL29, KLHL6, KMT2D, KNG1, KNOP1, KNSTRN, KPNA6, KRABD3, KREMEN1, KRI1, KY, LAMA4, LANCL1, LARP1, LARS1, LAS1L, LASP1, LDLR, LDLRAD3, LHX6, LIMK2, LIN7A, LMAN2L, LMBR1L, LMF1, LPCAT4, LPGAT1, LRCH1, LRCH3, LRRC14, LRRC20, LRRC23, LRRC28, LRRC49, LRRCC1, LRRFIP1, LRRFIP2, LSP1, LURAP1, M6PR, MADD, MAF, MAML2, MAMLD1, MANEAL, MAP2, MAP2K5, MAP4, MAP7D1, MAPK10, MAPK3, MAPK4, MAPK8IP3, MAPK9, MAPKAPK3, MASP1, MAST1, MAST3, MBD1, MBD2, MBOAT2, MBP, MCF2L2, MCM2, MCM5, MDGA1, MDH2, ME3, MED27, MED8, MEIOB, MEIS1, METAP1D, METTL21A, METTL4, MFAP3, MFSD8, MGAT5, MGLL, MIA2, MICAL3, MICU1, MIEF2, MIER1, MIER2, MLIP, MLKL, MLLT3, MNT, MOGAT2, MON2, MORN3, MPC1, MPHOSPH8, MRPL21, MRPS18A, MSI1, MTA3, MTF1, MTFP1, MTHFSD, MUS81, MYCBP2, MYG1, MYH10, MYO18A, MYO1A, MYO6, MYO7B, MYO9A, MYRF, N4BP2L2, N4BP3, NAGPA, NALCN, NAMPT, NANS, NARF, NARS1, NAT9, NAV3, NBL1, NCAM1, NCKAP5, NCOA2, NCOA3, NDC80, NDFIP1, NDRG1, NDRG3, NDUFA13, NDUFAF5, NDUFS7, NECAP2, NEK10, NEK9, NELL1, NELL2, NFASC, NFE2L1, NFIB, NGFR, NHERF2, NHSL1, NIBAN3, NIPAL3, NKAIN2, NKIRAS2, NLGN3, NLRP3, NMB, NME3, NMNAT2, NMU, NPAT, NPDC1, NPR3, NPRL3, NPSR1, NPTN, NR2F6, NR4A3, NRAP, NRF1, NRXN2, NSD1, NSMCE2, NTN1, NTRK2, NTRK3, NUDC, NUDCD1, NUDT16L1, NUDT17, NUMB, NUP43, NVL, NXPE3, OAF, OLFM3, OPA3, OPCML, OPRD1, OSBPL9, OSGEPL1, OSGIN1, OSMR, OTOF, P2RX2, PACSIN3, PADI1, PAFAH1B3, PAIP2, PALM, PARD3B, PATZ1, PAX5, PCBP3, PCCA, PCDH19, PCYT1B, PDCD11, PDE1B, PDE4D, PDE7B, PDHA1, PDILT, PDPR, PDSS2, PDXDC1, PDZD2, PEF1, PEX11G, PFKFB3, PFKFB4, PGAP1, PGM5, PGR, PHC1, PHF10, PHF20, PHF21B, PHF23, PI16, PIEZO2, PIGH, PIGP, PIGS, PIGV, PIK3AP1, PIK3IP1, PIN1, PIP5K1A, PIP5K1C, PLA1A, PLAAT3, PLCB1, PLCB2, PLD5, PLEKHB1, PLEKHD1, PLEKHG4, PLEKHH3, PLEKHM3, PLRG1, PLSCR4, PLXNA4, PMM2, PMPCA, PNKD, PNPLA3, PNPLA6, POLDIP3, POLI, POLL, POLR2F, PON1, POPDC2, PPARD, PPFIA3, PPFIBP2, PPIE, PPM1D, PPM1M, PPP1R11, PPP1R12A, PPP1R14C, PPP1R16B, PPP2R3A, PPP2R5A, PPP2R5C, PPP3CB, PRADC1, PRELID2, PRICKLE2, PRIMPOL, PRKCE, PRKD3, PRR14L, PRRC2C, PSD3, PSKH1, PSMB5, PSMB7, PSTPIP1, PTPN1, PTPN11, PTPRA, PTPRB, PTPRE, PTPRO, PTPRS, PUM1, PXK, PYGB, R3HDM1, RAB30, RAB31, RAB40C, RAB6A, RABEP1, RAD23A, RAI14, RALBP1, RALGAPA2, RANBP1, RANBP3, RANGAP1, RAP1GDS1, RAPGEF1, RAPGEF5, RARG, RASA1, RASAL1, RASGRP1, RASGRP3, RASL12, RASSF1, RBL2, RBM47, RBM4B, RBMS3, RCBTB1, RCOR3, RDH13, REL, REV1, REV3L, RFC2, RFX4, RGS6, RGS7, RGS8, RGS9, RHOBTB3, RHOQ, RHPN2, RIMS3, RIMS4, RING1, RMDN3, RNASEH2A, RNF150, RNF157, RNF169, RNF170, RNF216, RNFT2, ROBO2, RORA, RPGRIP1, RPN2, RPS14, RPS6KA6, RPS6KB1, RPS6KC1, RRM2B, RTCA, RTN4, RUNX1T1, S100PBP, SAMD14, SAMD4A, SAMHD1, SBNO2, SCAI, SCARA5, SCFD2, SCMH1, SCML4, SCN8A, SCOC, SDC4, SDK2, SEC14L5, SEC23IP, SEC24C, SEMA3G, SEMA4G, SEMA5A, SENP1, SERAC1, SERHL2, SERINC3, SETBP1, SETX, SEZ6, SFMBT2, SFXN5, SGCB, SGPL1, SGSM2, SH3PXD2A, SH3RF3, SH3TC2, SHC1, SHC3, SHC4, SIGMAR1, SIK2, SIM2, SIN3B, SLC13A5, SLC16A14, SLC16A2, SLC1A3, SLC22A15, SLC24A2, SLC25A19, SLC25A27, SLC25A6, SLC2A2, SLC35A2, SLC35F2, SLC38A6, SLC43A2, SLC43A3, SLC4A10, SLC4A8, SLC6A11, SLC6A13, SLC6A3, SLC7A4, SLC7A5, SLC7A7, SLC8A1, SLC8B1, SLC9A5, SLC9A8, SLFN14, SLIRP, SMAD9, SMPD1, SMU1, SMURF1, SMYD3, SMYD5, SNAP47, SNCB, SNRK, SNX1, SNX33, SORBS1, SORD, SORL1, SORT1, SOX13, SOX6, SP140, SPACA3, SPAG17, SPAG4, SPAG9, SPARCL1, SPATA19, SPATS1, SPECC1, SPEF1, SPRYD3, SPTBN5, SRD5A1, SRD5A3, SRRD, SRRM2, SRRM4, SRSF10, SSH2, ST3GAL4, ST8SIA5, STAG2, STK32B, STK35, STK38, STMN3, STON2, STRBP, STX3, STX7, STX8, SUCLA2, SUCLG2, SUPT3H, SUSD2, SUSD3, SYNDIG1, SYNGAP1, SYNGR3, SYNJ1, SYNPO, SYNPO2, SYNPR, SYPL1, SYT11, SYT13, SYT16, SYT7, SYVN1, TADA3, TAF1A, TAFA3, TAFA4, TAMM41, TAOK2, TASP1, TATDN1, TBC1D2B, TBC1D32, TBC1D5, TBC1D7, TBC1D8, TCEA2, TCF3, TCF7L2, TEAD1, TENM3, TET3, TFPI, THEMIS2, THOC2, THOC5, THOC7, THRA, TIMELESS, TJAP1, TMC6, TMCC3, TMCO6, TMED4, TMED8, TMEM117, TMEM192, TMEM222, TMEM38A, TMEM39B, TMEM41A, TMEM63A, TMEM65, TMEM68, TMPRSS6, TNFAIP6, TNFRSF11B, TNFRSF14, TNFRSF8, TNIK, TNK1, TNS1, TOP3A, TOX, TP53INP2, TPGS1, TPP1, TRABD2A, TRIM14, TRIM2, TRIM37, TRPC1, TRPM2, TRPV5, TSC1, TSGA10, TSN, TSPAN33, TTBK1, TTC23L, TTC38, TTC39C, TTI1, TTLL5, TUB, TUBA8, TWF1, U2SURP, UBAP2, UBE2G1, UBE2G2, UBE2N, UBE2Z, UBL4A, UBR4, UBXN11, UCHL1, UIMC1, ULK3, UNC13A, UNC5A, UNC5B, UNC5C, UNC79, UNG, USP22, USP31, USPL1, UVRAG, VKORC1L1, VPS37A, VRK3, VSTM2A, VWA3A, WASF2, WDR47, WDR82, WIF1, WIPI2, WIZ, WNT8B, WNT9A, WWOX, WWP2, XPO5, XPR1, XRCC1, XYLB, YPEL2, YPEL4, ZBTB25, ZBTB4, ZBTB41, ZBTB44, ZC3H13, ZC4H2, ZCCHC14, ZDHHC5, ZFP1, ZFPM2, ZFYVE1, ZFYVE9, ZNF212, ZNF24, ZNF335, ZNF346, ZNF451, ZNF496, ZNF512B, ZNF532, ZNF582, ZNF618, ZNF622, ZNF639, ZNF641, ZNF653, ZNF746, ZNF777, ZNF862, ZSCAN29, ZSCAN32
Column: 41586_2020_2486_MOESM4_ESM.xlsx-Table_S16-Bat-specific

Genes (524): ABCD2, ABCF3, ABCG8, ABHD13, ABHD5, ABHD6, ABI2, ABI3BP, ACADSB, ACER3, ACTR3, ADAM17, ADAMTS5, ADK, AGBL3, AGFG1, AGO2, AGO4, ALDH7A1, ALKBH8, AMN, ANAPC1, ANKRD12, ANKS1B, AP1AR, AP3M2, APP, APPL1, ARHGAP32, ARHGEF6, ARIH2, ARL15, ARL4A, ARMC12, ASXL2, ATG16L2, ATMIN, ATP1A3, ATP6V1C1, ATP8A2, B4GALT4, BAP1, BCL11A, BCLAF1, BICD1, BMPR2, BNIP2, BNIP3L, BTD, BTLA, C11orf16, C18orf63, C19orf12, C5orf22, C5orf24, C6orf89, CACUL1, CACYBP, CAMSAP1, CASD1, CBX5, CCDC30, CCDC68, CCL2, CD164, CDC25A, CDC5L, CDC73, CDH8, CDS1, CEP43, CERKL, CFAP20DC, CFAP263, CGRRF1, CHD7, CHIC1, CHL1, CHRDL1, CHRM2, CHRNB2, CIB3, CKLF, CLSTN2, CLVS2, CMTM7, CNIH1, CNIH3, COL16A1, COL8A1, COMMD10, COMMD2, COX15, CPD, CPE, CPLX2, CPOX, CPPED1, CRIM1, CRLF3, CSNK2A1, CTNNBL1, CTSC, CTSS, CTU1, CYP26B1, DAPP1, DARS1, DDAH2, DERL2, DGKB, DHX40, DMC1, DNAJA1, DNAJC21, DNMT3A, DOCK3, DPY19L1, DR1, DRG1, DSTYK, DTNA, DUSP16, EAF1, EDAR, EFTUD2, EI24, EIF4E, EIF4E3, ELF1, ELL2, ELMOD3, EMB, ENAH, ENPEP, ENPP4, ENPP5, ENPP6, ENTREP2, EPG5, ERP27, ESCO2, EXOC5, EXOC6, EXT1, EXTL2, F3, FADS1, FAM117A, FAM149B1, FAM162B, FAM184B, FAM53C, FASTKD1, FAXC, FBXO32, FCHO2, FEM1B, FGFR3, FKBP7, FOXN1, FRA10AC1, FSD1L, FTO, FXR1, FZD3, GAB1, GABRQ, GALNT15, GATA6, GET1, GFOD1, GFPT1, GLG1, GLRX2, GLUL, GMEB1, GMPS, GNB5, GNL1, GPBP1, GPLD1, GPR37, GRID2, GRM5, GRSF1, GSPT1, GUCY1A2, HCFC2, HCN1, HDAC2, HEG1, HELLS, HEPH, HERPUD1, HKDC1, HMGXB4, HNF4A, HNRNPH1, HNRNPK, HOOK3, HPX, HSD11B1, HSPA13, IFFO1, IFI35, IFT56, IL17RA, INSIG1, INSIG2, INTU, IPCEF1, IPMK, IPO8, IRAK1BP1, IRF5, ISL2, JAKMIP2, JMJD1C, KANSL3, KCND1, KCNH1, KCNJ6, KCNJ9, KCNK5, KCNMB4, KDM5A, KIAA1549, KIF2A, KLHL24, KLK10, KLK7, LAMP2, LARP1B, LARP4, LDLRAD4, LEPROT, LIN28B, LIN52, LIPG, LMTK2, LNPEP, LOXL4, LPIN3, LRAT, LRP10, LY75, LY75-CD302, MACC1, MAL2, MAP1B, MAP2K6, MAPK11, MCL1, MCU, MDM4, MED13L, MEGF9, MELK, MET, MKX, MLEC, MMP16, MOB1B, MOBP, MPRIP, MPZL1, MSANTD4, MSH2, MSL1, MYLK, NAA38, NAA50, NAALADL2, NALF1, NBEAL1, NDFIP2, NDUFA5, NETO2, NFKBIA, NKAP, NLRP10, NNMT, NR3C1, NRIP2, NRN1, NTNG1, NUDT4, OCIAD1, ONECUT1, OPHN1, OPN4, OTUD3, OTUD7B, PALD1, PCBD2, PCDH10, PCDH18, PCDH9, PCGF2, PDE10A, PDHB, PDHX, PDK1, PEX5L, PGAM1, PGM2L1, PICALM, PIK3C3, PIK3CB, PIK3CG, PIP4K2A, PIP4K2C, PKIA, PLA2G12A, PLCG2, PLCH1, PLCXD3, PLEKHA3, POLR1B, POLR1E, POLR3D, POPDC1, PPARA, PPIL6, PRKAB2, PRPF4, PRR12, PSME3, PTP4A1, PTPN14, PTPRD, PXMP4, QTMAN, RAB13, RAB22A, RAB23, RAB27A, RALGAPB, RAP1A, RBBP9, RBM18, RBM20, RDH10, RDH11, REEP1, RELL1, RFC1, RIMKLB, RLIM, RNASEH1, RNF114, RNF115, RNF146, RNF149, RNF24, RNF41, RPL22L1, RPS3, RPS6KA3, RPUSD2, RRM2, RSAD1, RSF1, RSRC1, RWDD2B, SAMD5, SAP18, SASS6, SCD5, SCRN1, SCYL2, SEC31A, SEC61A1, SEC63, SENP6, SEPHS1, SFPQ, SGPP1, SKIL, SLC7A14, SLC7A6, SLC9A4, SLX4IP, SMARCB1, SMARCD1, SMNDC1, SNAP25, SNRPD1, SORCS1, SORCS2, SP1, SP3, SP4, SP5, SPAG16, SPIRE1, SPRED1, SPRED2, SPRED3, SRPX2, SRSF1, SRSF12, SRSF7, SSR1, SSX2IP, ST6GALNAC2, ST8SIA4, STAT3, SULT1B1, SULT1C2, SURF2, SURF4, SUV39H2, SV2B, SYNCRIP, SYT4, TAP2, TBC1D13, TBC1D4, TBCK, TCF4, TCFL5, TCP11L2, TDRD6, TDRD9, TEKT1, TERT, TEX15, TFAM, TGDS, THAP5, THBS2, THSD4, THSD7A, TIMM22, TIMM50, TM9SF2, TMEM178B, TMEM181, TMEM237, TMEM245, TNFAIP8, TNFSF8, TNRC6B, TOMM20, TOR1AIP2, TOR1B, TPM3, TPM4, TRIM6, TRPC3, TSLIG1, TSLIG3B, TSPAN14, TSPAN2, TSPAN3, TSR1, TTC39B, TTL, TTYH2, TUFT1, TUSC3, TXK, TXNL1, TYW5, UBE2D2, UBE2D3, UBE2E2, UBE2T, UBE2V2, UBN2, UBXN4, UFC1, UGCG, UHMK1, USP13, USP15, USP37, USP46, UST, VAPA, VASH2, VEPH1, VPS13D, VTA1, VTI1A, WDFY2, WDR12, WDR37, WDR91, WNK3, WWC2, XIAP, XKR4, XRCC3, XYLT1, YAF2, YEATS2, YWHAZ, ZBTB20, ZBTB37, ZBTB40, ZDHHC22, ZDHHC3, ZFHX4, ZFP37, ZFYVE27, ZMAT3, ZNF148, ZNF200, ZNF229, ZNF302, ZNF33B, ZNF354B, ZNF362, ZNF445, ZNF507, ZNF624, ZNF652, ZNF660, ZNHIT6, ZSCAN16, ZSWIM5
Column: 41586_2020_2486_MOESM4_ESM.xlsx-Table_S16-Human-specific

Genes (76): AGO3, ARB2A, ARHGEF15, ARHGEF26, ATAD2B, ATXN7, BYSL, CA5B, CBL, CCDC6, CD302, CEP15, CTNND2, DCUN1D5, DGKI, EFNA5, EIF3J, ESR1, GRAMD1B, GRIN2B, GTPBP1, HACE1, HIF1AN, HM13, IDE, IFT38, IRAG1, JAKMIP3, LRRC2, MAP3K9, MAP7, MCTS1, MECOM, MFSD6, MKLN1, MTMR8, NAA40, NDEL1, OXCT1, PAPOLA, PBRM1, PDCD2, PDE1C, PDK4, PKD2, PPARGC1A, PPP1R9A, PRPH2, PSMD5, PTPRK, RAB3C, RASAL2, RB1, RBP4, SCG3, SCP2, SEMA4D, SERBP1, SETDB2, SLC39A8, SMARCC2, SNX29, SOCS7, STX6, STYX, SUGT1, SYN3, TANC2, TMEM164, UBN1, UNC5D, WDR26, ZBTB10, ZBTB16, ZBTB8A, ZNF510
Column: 41586_2020_2486_MOESM4_ESM.xlsx-Table_S16-Bat-Human-Overlap

Paper: PMC8075899 (part 1 of 3)
